Paper: PMC7477492
Gene lists read by software from the paper's tables and supplementary files (Rummagene). Names were converted to human gene symbols, whatever the organism studied; row order is not kept.

Column: main.nxml--Disease
Caption: from the 13 discrepant solved cases (discrepancy types A, B, and C) are shown (**Table 2**)  List of Cases from the Diagnostic Data Set in Which Reported Consanguinity Status and Experimentally Inferred Status Are DiscordantMLTKADCK3MUSKPOMKPTPN23ARV1HACE1SYNJ1PLEKHG5COLQCRTAPUPF3B
Genes (12): UPF3B COLQ POMK PTPN23 PLEKHG5 CRTAP HACE1 COQ8A SYNJ1 ARV1 MUSK MAP3K20
